Paper: PMC7502669
Source: Rummagene, which extracts columns of genes from supplementary tables. Genes are given as human symbols even where the study used another organism, and not in the table's order.

Column: mmc1.docx-1-Gene_Name
Genes (144): ADAM19, ALOX5AP, ALPP, AQP9, ARNT, ARNT2, B2M, BCL2, BCL6, BMP7, CD274, CD276, CD300E, CD5, CD79A, CITED2, COMT, CRH, CSF1R, CSF2RB, CTLA4, EGFR, EGLN1, EGLN2, EGLN3, ENG, EP300, EPAS1, EPO, EPOR, ERAP1, ERAP2, ERBB2, FCRL1, FLT1, FOXP3, GAPDH, GCM1, GJA5, GNLY, HGF, HIF1A, HIF1AN, HIF3A, HK2, HLA-E, HLA-F, HLA-G, HMOX1, HSD3B1, HTRA4, IDO1, IDO2, IFI27, IFNA1, IFNB1, IFNG, IFNGR1, IFNGR2, IGF2R, IGFBP1, IGFBP2, IGFBP3, IL10, IL1B, IL2, IL2RB, IL6, ISM2, ITGA1, ITGA2, ITGA5, ITGA6, ITGB1, ITGB2, ITGB3, ITGB4, ITGB5, KIR2DL4, KISS1, KLRC1, KLRD1, KRT6A, KRT7, LAIR2, LEP, LIF, LIFR, LILRB1, LILRB2, MET, MMP1, MMP14, MMP2, MMP3, MMP9, MRPS18A, MS4A7, NKG7, NOTUM, PAGE4, PAPPA2, PCNA, PDCD1LG2, PEG10, PEG3, PGF, PLAC1, PLAGL1, PLAT, PRG2, S100A1, S100A2, S100A4, S100B, SDHA, SEMA3B, SERPINE1, SERPINE2, SIGLEC6, SLC22A11, SLC40A1, SLC67A1, SLCO2A1, SPRR2G, TAP1, TAPBP, TBP, TGFB1, TGFB2, TGFB3, TGFBR1, TGFBR2, TGFBR3, TIMP1, TNF, TOP1, TP53, UBC, VEGFA, VHL, XAGE3, YWHAZ, ZNF385A

Column: mmc1.docx-5-Gene
Genes (35): AQP9, CD276, CD300E, CITED2, EGFR, EGLN3, EPO, FLT1, GJA5, GNLY, HIF1A, HK2, HLA-G, IFNA1, IL10, IL1B, IL2RB, ISM2, ITGB2, KLRC1, LAIR2, LEP, LILRB1, LILRB2, MMP2, MS4A7, NOTUM, PDCD1LG2, PRG2, S100A4, SERPINE1, SIGLEC6, SLCO2A1, SPRR2G, TGFB2
